Paper: PMC6928201
Gene lists read by software from the paper's tables and supplementary files (Rummagene). Names were converted to human gene symbols, whatever the organism studied; row order is not kept.

Column: Data_Sheet_1.XLS-SupplementaryFile1-Unnamed_1
Caption: significant expression modulation during gestation (q < 0.1 and minimum fold change of 1.25) (**Supplementary File 1**)  Differential gene expression with gestational age. Each row corresponds to one of the 614 transcript clusters associated with gestational age. ID, Affymetrix transcript cluster identifier; SYMBOL, gene symbol; ENTREZ, Entrez gene database identifier; Name, Gene name; mRNA, mRNA identifier; Source, mRNA identifier source; locus.type, coding vs. non-protein coding assignment; Chromosome, chromosome number; strand, chromosome strand; start/stop, genomic coordinate start and stop for the transcript cluster; p-value, significance value for the polynomial relation between log gene expression and gestational age; FC, log2 fold change representing the log2 ratio of the highest and lowest fitted value from 10 to 40 weeks of gestation (see Figure 3). The sign is positive if value at 40 weeks is higher than the value at 10 weeks, and negative otherwise. adj.P.Value, False discovery adjusted p-value  Click here for additional data file
Genes (419): PPME1 SIAH2 TBCEL EPB42 PDK4 PLEK2 KIR2DS2 CD96 YOD1 ZRANB1 LCN2 AP2A1 RSAD2 ALAS2 GLRX5 OR2W3 MS4A14 FCGR1A RUNDC3A CSTA C9orf78 HLA-DQA1 ANXA3 GMPR SH2D1B GDE1 GFUS CNTNAP3B C16orf54 FAM20B TRAK2 GBP4 SLFN14 ACP1 KIR2DS4 ENTPD5 LMAN1 ABCC4 SELENBP1 TPGS2 GCH1 OR2T8 TMOD1 CD24 SEC62 TSPAN5 DNAJC6 GABARAPL2 PNPLA2 SFRP2 MXI1 TGM2 GYPA S100A12 POC1B ANKRD22 IFI44L BLVRB GBP1 KIR3DL1 HMBS GPR84 CDK8 PPP2R5B NLRC4 TOX MFN2 ABCG2 SMIM24 SORT1 PTGDR ARID5B MIMS2 RANBP10 OAS3 TLR7 MICAL2 ABCG1 BLNK IFI6 RHAG YME1L1 HDGF NCOA4 MS4A7 CA2 CD22 UBE2F RAP1GAP RNASE3 GYPE CD36 PYHIN1 CDC34 TNIK LRCH3 WARS1 GZMA PCTP PRKCH CEACAM8 FCRL6 GPX1 PPBP WDR26 AMFR PNP FECH TOP1 STRADB PPP3R1 BBOF1 CD79A ITLN1 XK CYBB TCN1 TESC STOM CISD2 S100A8 JAZF1 ARG1 ARL6IP1 VTI1B CD177 SKIL SPTA1 GATA1 ORM1 TENT5C RAD23A TFDP1 PRDX2 HBZ SHTN1 MMP8 STAU1 ANK1 MPP1 S1PR1 GZMK HK1 SELENOK NKG7 RIOK3 CPA3 SLC4A1 BPGM USP12 MBNL3 GPR174 ARL4A CAT CHPT1 GPR183 RNF10 PA2G4 EPB41 PPM1A CD40LG ABCB10 EIF1B CRISP3 KIR2DS1 HEPACAM2 UBE2O MSR1 FCMR CASP5 BSG EIF2AK2 APOL3 PSME4 DDB1 JCHAIN P2RY10 SLAMF6 YBX3 HLA-B TCP11L2 TCL1A PRF1 METTL9 KLRG1 ENDOD1 FCRL3 KIR2DL1 KIR3DS1 SLC6A9 MKRN1 NUDT4B FCER1A RGCC CCNDBP1 AIDA MFSD2B VCF1 OLFM4 PITHD1 ALDH1A1 ST6GALNAC4 SESN3 SLAMF7 CD2 TARP SNX3 NAPA PIP4K2A SNCA SP140 PIP5K1B MS4A2 OAS2 FBXO9 TUBB2A ZNF107 FURIN KCNA3 CXCL10 MCEMP1 LGALS3 THEM5 GPR15 OLR1 ITGB3 RNF123 KLRC3 PARP14 AHSP UBXN6 FPR1 IGLL5 LAP3 MYBL1 GZMB FOXO3 PARP12 PLVAP PGLYRP1 ITSN1 ZER1 GCNT4 MBOAT2 BABAM1 RBM38 GYPB KAT2B GBP5 TCF7 CLEC4D SPTB TERF2IP ORM2 BPI DEFA4 RAB2B KLRF1 CEACAM6 CREG1 NUDT16 HACD3 SLC14A1 TUBB2B VCAN E2F2 DTHD1 GCLC FGFBP2 CAMP FOXO4 CA1 CD28 CYSTM1 STK11 H4C15 SRRD IFI27 COPS2 H1-0 NFATC2 WBP2 VSIG1 GBP3 ISCA1 SYTL2 IL33R AP2B1 MYOF HAGH SAMD9L PRKACB EIF2AK1 CNPPD1 KLF12 MCOLN1 CD5 CTNNAL1 H1-4 IFIT1B MME CD27 AKT3 KIR3DL2 KIR2DL5B GPR146 NEDD4L PDZK1IP1 CLEC5A PDCD10 RHD ANKRD9 KIR2DS3 RNF14 PSME2 STAT1 REXO2 KLF8 MX1 ELANE FAM43A RNF182 TFRC IL23R SLC22A4 NUDT4 MOSPD1 RNASE2 TBC1D22B PI3 PSTPIP2 MYL4 TESPA1 STMP1 KIR2DL3 UBE2H MS4A3 IKZF3 SOX6 RGS10 HP HBD UROD PGM2L1 SLC25A37 SKAP1 CD3E UBB F5 TRIM10 VNN1 TGFBR3 FGFR1OP2 MAP2K3 CNTNAP3 P2RX7 ABCA1 BIRC2 GPR171 RPIA LTF MTSS1 DCUN1D1 KLRC4-KLRK1 CTSW DDX60 IGF2BP2 ARHGEF12 CCR4 FOXO3B ABCA13 CMPK2 STAT2 MS4A1 RORA ALDH5A1 PAGE2B CD3G GNLY TMEM63B SLC2A1 SLPI IL10RA SLC1A5 XAF1 OSBP2 CCR3 MMP9 PTCH1 ATP5F1E GSPT1 DCAF12 SMAD3 GID4 KLRC2 SLC6A8 RHCE SUCNR1 GZMH SLC7A5 RUNX3 CMAS DEFA1B DSC2 BCL2L1 SLC38A1 MAP4K5 RNF11 KLRD1 KEL WNK1 TXN TMCC2 IFI44 HBM CBLB EPSTI1 HEMGN CLIC2
